Paper: PMC8715921
Source: Rummagene, which extracts columns of genes from supplementary tables. Genes are given as human symbols even where the study used another organism, and not in the table's order.

Column: Data_Sheet_2.xlsx-Table_S2-Unnamed_2
Caption: Click here for additional data file
Genes (2348): JAGN1 ZBTB42 ATP2C1 AURKA DTX4 AZIN1 CDK5RAP2 UCP2 ZNF304 UBE2M MORN4 EOGT ALS2CL KIAA0319L CCT4 PIK3C2A ZNF200 ASXL2 MPHOSPH8 ALG6 TSC1 PEX26 ANP32E ADAT1 ALDOB METTL16 USP21 RAB26 CNTRL NRXN3 ARL5B RANBP2 RIN2 TAF4 CHAF1B MAN1A2 ZBTB34 LRRC3 REXO4 ARHGAP33 SLC66A2 TBX15 PDZD8 HLTF TMEM50B PDS5A CCDC8 PRRC2C UBE4A PLEKHB2 PHTF1 ARID1A TRAPPC12 ERLIN2 ZNF445 SETD2 INO80 EIF6 KCTD18 PTPRA MKNK2 ATAD3A SACS COLGALT1 NCALD SCARB2 AKT2 DIDO1 COPB1 HMGXB4 KLHL27 NME2 AP2B1 IL11RA SETDB1 TNFRSF19 TICRR MAPK8IP3 PLK1 SLITRK5 CNTNAP5 CSNK1G3 DCTN1 PABPN1L MSH5 ZNF286A ZNF395 PPP4R2 ZNF18 LHFPL2 TBC1D25 SPPL3 OSBPL7 PHKA2 GLIS2 SCNM1 EIF5B SUB1 UNC5C PROX1 RAD51 REPS1 TMEFF2 ZNF283 DSN1 TBX6 ATF1 CDK17 LIMS1 PHACTR4 LAMB1 BBX CCDC88A MAST2 VPS37C DENND4B PURA SLC35E4 P3H2 DNMT3A MTSS1 JDP2 CAST ARAF TMEM184C IGF2BP2 ACOX3 PRKCE LRATD2 RRAS2 POMGNT1 MLIP PLK3 NOTCH2 PPP4R3A MAST4 GPR161 NCOA3 AMOT RPS15A YLPM1 HTR1E DAB2 PDE1B CCNE2 BCL7A SPTAN1 GAS2 RPS9 MAP1LC3A TTC29 DCAKD STX4 PLOD2 PTPN9 PMP22 SPRY2 CAPN5 TRIM52 IGFALS PUM3 CCL25 BCORL1 TCP11 UBE2D2 TSPYL2 KLHL31 NAV2 CDC37 MIF ZBTB21 CD276 WDR82 PROSER2 RAB35 SH3BGRL2 ZNF227 BMS1 TANGO2 KIAA2013 ZNF133 ODF2 NCKAP1 PATL1 OPTN SFXN1 ANKRD13C HEMK1 SAV1 PRKCZ R3HCC1L RETREG1 ZNF281 RPAP3 MAGT1 NID2 GLT8D2 CENPT WFS1 PBX1 BRCA1 CMTM4 DNER SERPINB1 PDE4D NOD2 DMTF1 HDHD3 PPP1R13B GEN1 GNL1 ING1 AIFM2 TAF6L TUBGCP4 NUF2 TXLNB AK4 KIF6 TRAF7 RUNDC3B ZNF420 SLC16A13 ESR2 ASB1 PLEKHG1 BCAP29 MTERF1 NXT1 OAT ZBBX COX6B1 C2CD2L GPR176 DZANK1 WAC BTBD3 PGM3 EFCAB14 ZNF566 USP37 CIZ1 LRCH1 SLC39A8 CIT AKAP11 TCAF1 LBR PLK4 LRRC8C BCAR3 SUMO2 PMEPA1 PICK1 CSNK1A1 ZKSCAN1 EPHX3 VGF LIG1 FRG1 PDPK1 FAR2 TMEM168 MYO9A FOXJ2 SYDE2 MPDZ JSRP1 VPS45 ARAP1 NDUFA10 TBC1D4 TSC22D1 FOXA3 RNF114 PRKCD ZNF513 MRPL51 ZMYM1 TJAP1 MAN1C1 STX11 PPP6R1 SDC1 EGR1 DPH2 PCIF1 PCGF5 ANKRD26 CSGALNACT2 ZHX3 PGM5 GALNT13 UQCRQ SNRPB ZDHHC23 USP16 KLF5 PHF20 PKIB LIMK2 DDX24 LGALS1 SLC3A2 KLHL23 MAT2B KEAP1 ALDH18A1 FAM110A PSMD14 TEX30 LPIN2 FOXJ3 NMD3 MAML1 MID1IP1 TRIOBP SIPA1L1 RYR3 TXNIP CLASRP NEK4 MAP9 TTLL1 FBN1 EXO1 ALS2 TRAPPC9 SMC2 CLCN1 HMGN3 SLC41A2 BTC PPCDC ESCO2 GCC1 HECA CENPI LENG9 FAM111B TSR1 SSB ANKRD49 LRRC9 ZNF33B COQ8B PCBP1 NRCAM ZNF502 RNF32 GUCY1A2 PHKG1 NUP50 PACS1 ATP8B1 CENPB B3GALNT1 GALNT10 ETV1 SLC16A1 GSTCD TENT5C GADL1 NME1 GPR157 TPM3 GINS4 ULK1 SPDYA DGAT2 GRAMD1C SEM1 STIM2 ATG4D IL1R1 PHF21A FZD3 ABCC10 PTOV1 MGME1 CPLX2 WDR33 JAK1 GMDS SLC9B1 SMAD5 NCOR1 MLST8 MFF PTPN14 NPLOC4 LYRM9 NSD2 EEF1A1 EGFR BUD31 SEH1L RIF1 CUEDC2 ERC2 HOXC10 SLC46A3 ATG16L1 BLM LRP6 PTCH1 CITED2 C2CD2 KCNMB3 SEMA3C PLCB1 AFAP1 DDR2 TPX2 RAD50 UBL5 STK26 RTP5 CEP112 NUAK2 DNAL4 CPEB2 NRP1 SCARA5 KHNYN TBCE ZBTB25 VAMP4 GATAD1 AHR SVIL PFKFB2 NEK3 HNRNPF RBP4 ODC1 CACHD1 DSE AHRR RGS7 RAB27B SLC25A30 GTF3C2 SHISA2 KLHL8 CPSF1 CSAD SERPINE1 ZC3H11A XPOT PTRH2 CDHR4 RIMKLB CMBL FANCC SDHAF1 AURKB ACACB NACA MYC MSRB3 TOP2A ZBTB9 IRF2BP2 PAPOLA TANC1 ATG4C CDIPT ATP10D FLCN SNAP91 SCML2 RFC4 NTMT1 CENPL KATNBL1 SCN2A FRS3 AP4E1 ZNF514 SETD1A RAB34 IQUB SCO2 ZNF699 SLC4A4 LRRN1 RHOF MTF1 S100A14 MYF5 EPHA7 ELAC1 PDK3 RABGAP1 OXR1 ICE2 HDHD2 CDIP1 HNRNPH1 KIDINS220 ZFP57 PTCH2 ZC2HC1C DNAI3 HSDL1 FADS3 QDPR INPP4A ZNF705A MATCAP2 IL23A GALR3 PMVK CACNG5 PLEKHH2 FGFR1 LUZP1 UFSP1 TMEM164 DTNB PRUNE1 JAKMIP2 RTKN CTIF MBTPS1 CCDC85A TMEM132A STXBP5L KLHL9 PKIA BPTF CBLL1 RALGAPA1 NUP214 SPRED2 CNPY2 SLFNL1 CCDC150 EP400 OSR2 SEC23IP LAYN PTMA CLOCK ZNF10 TIMELESS HCN3 ELP3 HUWE1 NDST2 PSD2 HSPA12B POGZ ABCA1 BRMS1 GOLGA1 IL1RAP FSCN1 TFRC ZNF169 RIOK2 SKP1 LNPK MYO18B ZNF2 RAB7A KCTD12 VDAC1 ARHGAP22 RAB3IP TAMALIN TMCC1 COPS7A PLEKHG3 SPOCK1 CHST2 OLFM3 FAM217B CLEC16A RMDN3 TGIF1 RCBTB2 ZFTRAF1 AIDA SLC10A7 THEM6 NUP37 PDE4B DNMBP SMAD1 RHOBTB3 DACT1 TM9SF3 XRCC1 BRWD3 EPHB1 FAM107B METTL4 LRRC61 RTL6 FBXO6 PPDPFL PIR SLC23A2 DDX23 ANK2 CPM SERPINH1 ADARB1 CTNNA1 MYO19 SAP30L AAK1 LIFR EIF3D TRIM33 CLBA1 TBL1XR1 TIAM1 ISL1 VASH1 TMF1 WWP2 ZFP28 NET1 SPSB4 TPRA1 PHF12 MADD SLC9B2 TEX10 U2AF2 YTHDF2 COL11A1 TTPAL RNF20 HARBI1 HDAC5 SUN2 LCA5L ZNF148 GKAP1 PPIP5K1 YEATS2 AHNAK ETV4 LRRC8A DDHD1 PEX12 SCAMP5 ZNF532 AVPI1 TTC33 GPR63 ZNF691 IGSF8 VRK2 RASA1 ARMC3 S1PR1 RCN3 NACC1 ERC1 CADM2 STXBP1 YIPF4 STMN1 PITX3 SYNE2 KLHL25 BTBD10 MYL9 HEATR1 PCDHGC3 KDM6B CSRNP1 CRH IFT140 ARF1 PRKCH MRPL4 FBXO9 CWC22 MIPOL1 PAG1 PIGZ TRNT1 OTUD4 DGKZ PPFIBP2 LYSMD1 LHFPL6 GNB4 ASH1L DAPK2 KDM8 ATP2B1 IRX3 CSE1L SLC35F1 VKORC1 GRIA2 GTPBP2 ZNF436 CCNB2 FNDC3A SEPHS1 ZNF165 RBM12B ASRGL1 KMT2C SINHCAF SPRED1 IGSF1 FGL1 LGR4 OSBPL6 ZNF782 GPR37L1 PRPF3 MGAT5 TOX CHRDL1 PDCD4 TTLL11 TBP MGAT2 PPP1R37 SLC40A1 SLC38A2 DLL4 METRNL IMMP2L MFHAS1 DPYSL2 ARL6IP4 KATNA1 RBM23 SRRT ACTC1 ZNF180 CLCN5 ZDHHC21 ATP8B2 ZNF354A ARL6 ZNF135 SEMA4G PSMF1 CNTN1 IGSF11 BCLAF1 VLDLR ZNF25 NRG3 FASTKD1 TOM1L1 DNAJA1 SRSF3 NDST1 TRIM2 MGAT5B CLPX CEP85 IARS1 PLEKHA6 MAP3K7 SPHK2 CPNE8 MEF2B CEP41 PRIM2 RPP25L GPR156 CC2D1B CUL7 BTBD9 LLPH FRMPD1 LSR RUBCN FAM222B PSKH1 RNF167 TOMM7 PEX5L TBC1D7 WDFY3 SGMS2 ENC1 GULP1 FBXW5 RAP1GDS1 CPNE2 NCOA7 PRELID1 WIPI2 GMIP TMEM243 CHST11 RSRC1 CSK RERE SRGAP3 PDE7A IFIH1 EEIG1 DYNLL2 EIF3E TRAM1 AASDH PABPC4 PIGV MYO1B SPSB1 IFT74 SOX4 NSG2 TRIM11 SOS1 ARHGEF3 PDZD9 PPP1R2 MIF4GD DAP CDK1 PGM2L1 EML6 DUSP8 SLC26A2 KCNN2 GRHL1 SOD3 RFX5 KIAA1191 UBN2 CDKN2B ATXN2L RBM5 KLHL32 SGO2 SAMD12 DYNLT5 TRIP11 TRAPPC10 AP1G1 SOS2 CDK6 MSANTD3 NUDT12 FBXO25 TAMM41 CCP110 UBE2F HMOX2 PCBP2 KCTD6 SMPD3 KIF5B MYPOP ELMOD2 CDH23 KDELR1 RAF1 PLSCR2 BID CAPNS1 KCNT2 BMF LRSAM1 MYO6 YJU2B CASP8 ZBTB10 RGS4 FGF2 TAX1BP1 GNAQ SUPT5H PHF3 EXO5 ZBTB12 RPS2 RABGAP1L SLC38A1 FLYWCH2 ROR2 KIF18A PADI2 ARMC12 KCTD11 RAP1B ACYP1 MAGI1 DEDD PLBD1 FAM91A1 NR3C1 PHF14 HK2 TRMT10B APC ORMDL1 DDX6 LGI4 NEXN PDPR ANKRD42 EPHX1 SMTNL2 PELO RASD2 METTL27 ZNF300 BCL2L11 CMTM8 MAPKAP1 SLC37A4 RAD9A IQGAP2 FILIP1L FYCO1 STAT1 NIBAN2 ZNF317 CNBP CDH18 MTCL2 CHST10 DCAF7 MYRIP MDM2 ITGA9 HLF ZFAND2A DDAH2 UBL3 ANXA7 ZKSCAN8 ABHD13 SPARC HPCAL1 PIEZO2 ZSCAN21 NFYB PI4KB RAPGEFL1 RNF123 DPM3 DZIP1 ADGRV1 CREBRF LETM2 H3-3A MOB3B PSIP1 BCL9 LMBR1 VASP COASY TTBK2 PAPOLG PRRG4 TTC27 SLC16A7 CARHSP1 ARSA ARB2A OMA1 PRPS1 CD82 TMEM201 DAB1 H2AJ AAMDC ONECUT2 CIAO1 EXT2 GTF2H2 ZDHHC14 TIMM9 VASN SDR42E1 GEMIN8 TIMM10 USP46 NCOA2 ANAPC4 UPRT CHMP2B RNF24 LPAR3 SLC45A4 ENPP4 G3BP2 REPIN1 CDH24 ZNF268 PHF24 NOL3 NFXL1 TTC9C MRPS6 ZNF331 HIPK3 RND3 LRP1 EFEMP1 ADAMTS5 RAPGEF2 TOB2 FNBP1 BRD2 BTF3 FRAT2 RSPH4A RABGGTA CHSY3 PGBD2 UHRF1 KIAA0825 INKA1 CKAP4 SMARCD2 KCTD21 MAP3K5 BTF3L4 ZNF235 RC3H2 CASK FERMT1 TTLL7 ILDR2 GNPDA1 CMTR1 MOCS2 TBC1D13 IFT88 SOAT1 KCNB1 OBSL1 RAI14 SENP1 ATF7IP2 ACTRT3 ATP13A3 FAM43A WRNIP1 TLR2 VPS13D DGKB EIF4ENIF1 CAPN2 PLEKHO2 TMEM63A FZD8 AEN CENPQ CRTC1 ENTPD4 ZNF132 PARD6B TRIM72 BAHD1 SLC7A7 SH2D5 ID1 RAC1 IPO13 CCDC102B ZNF3 KLF6 FBXO17 MAPRE2 SLC25A51 FKTN SLC19A1 NOVA1 FUZ MTIF3 USP30 P2RY1 JCAD FAM78B CAMKK2 TEX15 AGAP3 DYRK2 KCNH2 SLC1A2 TAF1A ZNF655 PPP1R1A GCH1 LDAF1 ZNF461 CATSPERD LSM2 EPC1 JPH1 RNASE13 EXD3 SKIDA1 CLK2 SPTBN1 PACSIN3 TIMM21 TDRD3 AKAP5 MAGED2 MYO1C DYM GTF2H4 CD2BP2 STEAP3 WWTR1 PIH1D1 LRATD1 UQCC5 PARK7 RIMS3 TTC28 MBNL2 REST GAR1 LRBA ARFIP1 HTT RNF19B TLK2 ARSH TNS3 OGG1 TPK1 RAB9A BRD3 SLC35C1 JMY TMOD4 NEURL1 ZNF410 MGA TAC1 MAN1B1 GTPBP10 TEAD3 MTSS2 FBXL7 SEC24A DERL3 SFXN3 USP54 SNAI2 SHISAL2A SYT1 ATP6V0A4 SPC25 NPY1R KCNS2 MAP3K13 EIF2B3 CYP46A1 ZNF606 ZNF624 MAP2K3 DCTN2 DLG1 TSPAN14 SETD4 ABHD17A RPRD2 PIK3R1 ZFP69 NFATC2 FAM241B STAC3 SLC39A11 GOLGB1 LOXL1 MEGF8 AMFR PHLDA1 TSPAN12 MKLN1 PSMB8 LDHB CTPS1 SIPA1L3 RALGPS2 MCM7 IRAK4 VWA7 DOK5 ISL2 PLEKHM1 PHC1 EPHA4 FBXO38 FBXO10 ASAP1 ME1 CRISPLD1 LRRFIP2 TAF12 ANKRD17 LHX2 PHETA1 FARP2 ZNF181 HIF3A OCIAD2 IPO8 FZD1 KIAA1549L ST8SIA4 MAFB MFN1 KLHL15 RPP38 LFNG CCDC107 PRKG1 ABCB1 CCDC126 LGALSL SLC25A44 PPP2R5B NUDT1 FGD1 MAP4K3 CERS2 PRPF8 ZNF202 PCNX3 RCAN3 ESD MET USP12 B3GALT1 CBX1 CDYL PPP1R16A CEP135 CBFA2T3 ANTXR2 DTWD1 MFSD2A PTGES2 BECN1 AIFM1 DHX30 EZH1 PPP1CC PLEKHA3 BAZ2A SKA1 ANKRD46 PAM16 VTI1B EPS8 SCMH1 VAPB PSMG3 KCTD8 ASNSD1 HECW2 ATP6V0A1 SMIM8 OSBPL8 WDR7 GATAD2A IRF9 CEP70 ARMC7 PPP6R2 LDHA STARD13 SSBP1 BRD4 KANSL3 DOHH SLX4IP LDB3 MTF2 MEGF10 CAV1 CDR2L SMARCE1 MAMSTR RPS14 ELOVL7 KYAT3 RNF4 TMTC2 ROR1 PAX5 DZIP1L AFF1 DCUN1D2 AVL9 RORB ZFP2 SLC1A6 GTF2A2 NADK CCDC91 RWDD2B FAM133A CIB2 ESPL1 COL5A1 ENPEP MORC2 CGN RPL31 FBXL3 HMGXB3 FADS1 MEF2A GNL3 TBC1D9 ATP6AP2 PER1 ZNF432 TBX18 TOB1 ANKRD13A TFE3 TMED7 TMX3 NUDT3 CD200 FTL EPHA6 GALNT17 CSTB CDK11B GOLPH3 GSK3A KIF3C TPST1 ZKSCAN2 SMAD6 MSL2 EXOC1 MCM3AP CFAP36 ZNF74 CCNA1 SDCBP AKR1B1 ASB12 ZNF428 MORF4L2 ZMAT5 PSMA4 ZCCHC7 PAGR1 WTAP MBD1 N4BP2 PCDH17 ACLY NAA50 TEKT2 WDSUB1 BIRC3 CNOT4 FAM13B SH2B2 CDT1 POLR2E TRMT10A CLPTM1L ATAD2B VCAN ADRA1B EI24 YTHDC1 MMADHC APBB2 FHIP1A FMNL2 GDAP2 RPS19 PPM1K NCAPD2 FUT4 EPB41L4A GLIS3 ZNF638 TNFAIP3 NR2F6 SC5D SRSF11 NR2C1 MACROD2 OSGIN2 YES1 MTFR1L CTU1 DRD2 CREBBP BTAF1 CTDSP1 ARHGEF7 TDP1 ATOSA EMSY MYL4 HRC GNL3L TFG GIPC1 SIX5 TGFBR3 POP4 SNCAIP ADAMTS9 TICAM2 CDC42EP2 VASH2 LPGAT1 ZBTB41 GRK5 CLU TRA2A SP3 ABCC5 SLC1A5 HPS1 GNAO1 CBLB SLC6A15 HMGA1 SPICE1 RPSA PAK3 ANXA5 ZNF398 RPL34 RCAN1 TPPP GRAMD1B RPS20 RAB21 ABCA3 SENP5 DNMT3B PFN2 OR51E1 FAM20C CCAR1 XIRP1 RNF11 FOXP2 NIF3L1 PAQR4 AKAP10 ST3GAL1 MBOAT1 FLRT3 PIGW ZNF154 CAMSAP2 NUMBL CTH SENP3 DDIT4L CCDC125 NDRG2 DOK6 SOCS1 SMIM14 TMOD1 WEE1 PKDCC HBEGF KLHL5 GNB1L ZNF239 ZNF34 RFX3 PYGO1 ELN OTUD5 CNPY4 CRISPLD2 ZNF652 VPS28 KCNH5 SNX3 ZNF569 TET2 SCAMP4 ECHDC1 CEP55 FAF1 IRS1 MAPK1IP1L FAN1 ELOVL5 CNN3 JUNB RNF10 KDM3A GCNT4 TXNL1 SLC37A3 CCDC77 KLF11 FARP1 GTF2E2 ADRB2 CRTC2 CYFIP2 B4GALT6 MARK3 ZMAT3 QSER1 ZNF583 MYOD1 LZTS2 PLSCR3 DYNC1H1 FAM168B ZNF345 USP3 NSD1 ZBTB1 HPCA SMO EPHA5 JPH2 BMI1 NHERF1 ZIC4 ZNF527 NEIL3 SLU7 FRMD8 ARHGAP12 PLIN4 NFYC UIMC1 MAPK8IP2 CEP83 PNKP MKRN1 EXT1 SLC20A2 ZNF771 ZNF394 FBXO42 POMGNT2 TAOK2 ARHGAP39 SNAP23 SYNM STAT5B SCG5 RNF146 PAK4 NFRKB RACGAP1 ATP11A CPT1A PEX5 CEP164 NELL2 ENHO RNF111 JADE1 FASN PRKD3 ZNF263 CRYBG2 GET3 FAM117B DRC11 CYFIP1 IPMK CSRNP2 UBE4B DGKH INPP5E MRPS17 LRRC8D ST3GAL6 GPC1 AKAP1 GNB2 CSRP2 ZNF140 TENT4A RAN KCNJ8 TOPBP1 TTC7A SCAPER TNNI2 METTL3 ZNF572 PAWR GPR3 NEK7 ASCC3 PAXIP1 TRERF1 AP1S2 RPL27 AGAP1 GMNN TSPAN33 ZNF184 ATG5 SLC2A4 TCP11L1 HDAC10 SOX13 STX17 MIOS DPP4 SHC1 ITCH YME1L1 USP40 SBF1 PHF20L1 PALM2AKAP2 LSM10 PDK2 FIGNL1 NOAZFP STXBP6 TMEM158 CHTF8 NDUFS5 NREP MLLT10 ENTPD6 SGSM3 RAD21 PSEN2 MED25 BMPR1A MED26 ZNF12 RBFOX2 RNF217 ZNF684 KCNN3 RADIL NFATC3 CEPT1 KLHDC2 SPATS2L ACVR2A METTL22 ANP32B HOXA1 THUMPD3 MAFG ADGRG6 PAK1 KDM4C DDX39B SCG2 HOXC6 DPY19L3 PIAS3 RBSN MAFF SLCO3A1 RPTOR FBXW2 MXD1 CLTB ZBED8 PAIP2 FAABTP USF2 MAPK4 CNOT6L HHIP FABP3 STAG2 ZC3H18 EBF3 ASB8 AGO3 SCN7A MMP24 MICAL1 CALU FREM2 TIA1 TES DEPDC5 UNC5D STXBP5 MEIS2 MGAT1 SIK1 NAGA TANC2 TMEM108 PLSCR4 DOP1A RRAGA GTF2F2 MAVS RALA SEC31B IQSEC1 KCNK5 EIF4G1 DIAPH3 ATF4 NF1 EEIG2 RASGEF1B PPP2R3A COTL1 HSD17B11 PRDM4 MUSTN1 PREB PNISR S100A2 DPH7 MIDN TOR1AIP2 FNDC3B VPS8 FHIT BCL2L1 DHRS4 CDK9 CDC14A RRAGD SIRT5 ZBTB43 TBPL1 PPOX FAM228B PRUNE2 NLN RGL2 NPC1 STRBP DUSP6 CAMTA2 PIP5K1B UBC PLXDC2 KPNA1 PFKFB3 POLR1E TMBIM1 VARS2 TP53INP1 SEMA3D ATG7 DYNC1I2 ANKRD31 RFWD3 DTX2 EPB41 EBF1 THTPA HDAC9 MFAP1 PASK MTMR11 ATRNL1 GFOD2 SCAF11 RBM33 NOCT TBK1 ROCK1 B3GNT2 SEC16A STK38L CTSK APBB1 IPO11 ZNF518B RERG NAA15 ATP6V1G2 CUEDC1 STOX2 POLR2M PRRG1 DET1 OLA1 HAGHL HOGA1 WTIP TRIM32 TM9SF2 ZNF774 ZFPM2 ZSCAN2 SF3A3 ZNF548 ATP5MJ KLHL20 MTA3 BFAR B4GALT4 IKZF2 RHBDD1 PRKCG BET1L TMED10 FAM81A EIF3K KXD1 PRKAG2 SHROOM3 ACTB IFT54 MAF LRRC8B UBAP1 NAA35 LGALS8 CFL1 ERCC6 POPDC1 DPH5 NKIRAS2 SMIM15 RAPGEF3 EXTL3 DMXL2 MZF1 PRDM8 TCF7 TMEM47 PIMREG LARP7 RNASEH2B ROPN1L CILK1 CUL2 RGS3 CKMT2 VRK3 FIGN PLD3 TMEM182 KIAA0930 ACP6 CEP192 BRCA2 CHPT1 NOS1AP ADAMTS3 FBXO47 GCNT1 IBTK ZDHHC2 GAPVD1 GCDH CTNND1 TMEM39A CCDC134 DNAH2 TCEA3 ATXN1L RPS26 PIGP CBX7 SOCS4 MAGEL2 SYPL2 OLFML1 MED13 TLCD5 SF3B6 PCYT1A PTPRG ZSWIM8 SNAPC4 PRKACB MYO1D RNF141 KCNB2 SGPL1 TSC22D2 TSKU FEM1B PTK2 TNPO2 ADAMTS15 STEAP2 DNAJC16 COL6A2 SCRIB MLLT3 TMEM94 IFT80 LAMTOR3 LASP1 TCIRG1 RNF214 SPNS1 UBE2I XKR4 MAP2K6 MCM10 POMK PES1 FMO4 EML1 KCTD20 RALGAPB PKN2 FASTKD3 ITPRIPL1 RNF103 ASXL1 PUM2 NUP93 UTP23 SIL1 NLRX1 WDR25 IL15 CLK1 SNUPN LIMA1 ZBED5 GART UBXN2A ATG13 MEF2D GPCPD1 GPATCH11 IKZF4 ZNF280D CHID1 SPOPL NCAPG2 SLC16A9 TEC CYSRT1 ST8SIA5 PPM1N EEF1AKMT1 MANEA PDIK1L LGMN JOSD2 ZNF697 RBM17 MGST3 PPFIA4 ABHD8 OXSM PRKAB2 SOX6 CASQ1 MAST3 ALKBH3 SLC45A3 WFIKKN2 ZBTB24 SYVN1 RYBP CCNJ FKBP1B ORC2 SEMA6A HTR5A CCNI ACSL1 SIPA1L2 TEX264 AMIGO2 TMEM74 DENND5A ZNF623 CDC73 SCFD2 GNA11 DENND2B ZFYVE9 CAPN15 PKMYT1 RAB5IF TP53INP2 CPED1 AMD1 ZNF713 PERM1 SIAH1 BLMH RTN2 CPLX3 PCNX4 KALRN KMT2E PACRGL PITPNA SEMA6D CPNE1 ACOT2 RASL11A SH3GL3 YPEL3 THADA MTMR3 AMPD3 TMEM219 RANGAP1 AMBRA1 TAPBPL TTK PPP1R12C RNF14 FTCDNL1 TUT4 PHOSPHO1 CAB39L SOCS3 NCAM1 BIN1 AP1B1 FAT4 CDC20 F3 ZNF500 ADAMTS7 SCAP TTC12 ABL2 ZNF397 PHB1 LIN37 SAR1A RNF2 KLC1 ITPR2 RHBDF1 NIN PUM1 TDRD7 SLC7A2 KRCC1 SPAG1 EPB41L5 PIGO MRPS31 PPP4R1 USP2 AGBL5 HSP90AA1 RPS4Y1 TARDBP KAZALD1 GPRC5B MDFI RDX ACAD10 SLC6A14 PDS5B INHBA ZNF641 MYBL2 CLP1 EIF4EBP2 TMEM50A SNED1 METTL14 ADCY2 LPP BICRA ATP5PF ERI1 BBS9 TSEN2 OSBPL11 NEDD1 NCOA4 THOC5 HBS1L SMUG1 RHOG TBCEL ZMYM2 ENOPH1 PERP CRY1 SMAD4 LYAR PTTG1 USF1 DCUN1D5 ATXN7L1 DACH2 SEMA4B RAB13 RPS12 ALCAM ASB16 STARD3NL CTNNB1 TTC1 CNOT6 PDHA1 SPART ZNF32 HLX SEC14L5 AKR1A1 ITM2B FRA10AC1 CPAP LRFN2 ANXA6 MRPL24 PDE10A NFKBID BACH2 CACNG3 SMG9 CCNQ DDIT3 FUT8 CBY1 SCN3B AMER3 PLEKHA1 IGSF9 NRF1 ZBTB14 CEP44 RPS5 GTF2H1 TACC1 DVL3 BRIP1 E2F7 RLIM ZSCAN4 TNS1 NUAK1 ARL8B JMJD1C TUSC2 CCAR2 HJV GAB1 ARHGAP21 FAM3A ZNF777 SH3RF3 NIPA2 TRIM55 TBC1D5 MRPS33 ADAMTS1 CDC42EP4 DCLK1 RUSC2 PTGR2 KDM2B WDR37 TAGLN3 ZC3H10 AGPAT1 CHST9 SYT7 CXXC1 DLGAP5 EEF2K GAREM1 TRAF6 MTMR6 SLC8B1 BLCAP SPDL1 RAB33B TRPC4 TSHR UBE2Q2 VSNL1 CDK16 NR1H3 PREP VGLL4 PCNX1 ZNF383 DHCR7 TRABD EIF5A2 P2RY2 CAPS2 EIF4A3 SGTA TMEM185A USP6NL TMEM150A GBGT1 NIPBL ADCK2 CC2D2A SCAF4 CHML AIG1 ARHGEF12 POLR2B EML5 RBM25 SLC68A1 PSMD1 MACROH2A1 VPS4B ELOF1 KLF15 CASP7 MAML2 CYP24A1 ZNF7 ZNF333 WDR74 SSBP3 FGF18 MYB HERC3 MEIS1 CDC42SE2 CDK8 MTFR2 GSTA4 MIMS1 SLC2A13 ROCK2 FIP1L1 EVI5 KLC4 ISY1 BMP1 ZBTB6 ZNF800 ABLIM1 MTA2 USP48 CDKN2C VPS4A PTPRS CDK2 COMMD5 CENPF BAZ1A CACNA1G MAP2K5 REXO1 NEIL2 ZNF692 ABCC9 SOCS2 FAM184A EPHB4 ARHGAP29 WDR47 CKAP5 ATP6V1E2 LRAT GPR137 ZBTB38 STN1 PIK3R4 NRK MOK SLC38A9 RFFL CDC45 CTSB HNRNPAB FDPS IMPA1 ATOSB CDC42BPA MEMO1 MAP3K2 COL23A1 SLC33A2 GLI3 MRAP2 RBAK PSMC3IP NEK10 ARHGEF2 FAM114A2 SLC36A1 DHDDS SGMS1 MNX1 RNF216 ATP1B1 TMEM267 GLCCI1 NLGN2 NFKBIE FOXO1 PRDX4 ATG101 RAB23 TENT4B USP7 BRAT1 E2F3 NOS3 RAB11FIP3 HNF4G RNF144B HUNK SYTL2 BAD ATP6V1C1 SESTD1 CKM GOLGA3 CLSPN IVNS1ABP IST1 RNF44 NXPE3 TMEM215 TMEM177 USP27X CAMK1D PAFAH2 YKT6 EIF1AX ATP6V0A2 WLS ERGIC2 RNF38 ATF7IP SCLT1

Column: Data_Sheet_2.xlsx-Table_S8-Unnamed_4
Caption: Click here for additional data file
Genes (126): PISD TM2D1 COQ10A NOP56 PCCB RAB12 MAP7D1 CCDC17 UXT SIGLEC10 PIK3AP1 DCK ATP6V0E1 JAM3 KMT5B TYW3 CHERP NNAT CADPS2 GPAM TARS1 TMEM138 EREG FKBP7 TTF2 PRKD1 IFT38 MIB1 NCAPG BAX WNT8B RABEP2 CDCA7L TRAPPC3 NSMAF SLC35E1 SNAPIN PAK1IP1 FAM161A PCNP NAXE ARRDC3 SNX13 UROC1 TSPAN11 FAAP100 LDB3 PUF60 PBX2 ERI3 UBXN7 MED26 ETFB AKT1S1 GRHPR ZNF341 ZNF8 DDC CH25H SDHB RNASEH2C VPS50 PRSS36 FNIP1 BACE2 NAF1 ASB16 ZBTB16 QTGAL MPV17 MKRN2 TSPAN9 RPS23 PKM KLF7 DDB1 VSIG10L PSME4 CHD7 SPIDR YPEL3 MRPS15 CYC1 ADCK5 HEXB CTSD FAM184B FUZ MRPS30 AP5B1 ATP2A1 PLEC VPS16 COQ9 SYNM CCND2 NRBP2 IFT172 PYGM DMAP1 NR1H2 CCDC14 CANT1 TMEM120A ALKBH8 UTP11 KCNC3 NAPSA PSAT1 MIER3 NASP EPS15L1 FBL BCR MUS81 ITPRID2 HERC3 IDE EXOSC4 DDA1 CETN3 POLR2D ASPDH POLR2C RPS11 SNX18
